Gene lists read by software from the paper's tables and supplementary files (Rummagene). Names were converted to human gene symbols, whatever the organism studied; row order is not kept.

Genes (7): ACTB, CDK5, CENPE, FTL, GHITM, NDEL1, SAT1
Column: 41598_2025_18867_MOESM1_ESM.xlsx-Supplementary_Information_1-Unnamed_551

Genes (7): EGFR, EPHX1, GNAI2, GNAI3, HMMR, HSF2, NLRP10
Column: 41598_2025_18867_MOESM1_ESM.xlsx-Supplementary_Information_1-Unnamed_552

Genes (7): GNAI3, GPR137, ID1, MAP1LC3B, MAPK3, PCDH1, RAD51C
Column: 41598_2025_18867_MOESM1_ESM.xlsx-Supplementary_Information_1-Unnamed_553

Genes (7): GPER1, GPR137B, LOX, MAPK1, PCYT2, RFWD3, SPARC
Column: 41598_2025_18867_MOESM1_ESM.xlsx-Supplementary_Information_1-Unnamed_554

Genes (7): ADGRG6, BID, GPSM1, GPX1, NDRG1, PHF3, TGFBR2
Column: 41598_2025_18867_MOESM1_ESM.xlsx-Supplementary_Information_1-Unnamed_555

Genes (7): CALM1, GRINA, GSK3B, NRAS, NRG1, PLD6, ZEB1
Column: 41598_2025_18867_MOESM1_ESM.xlsx-Supplementary_Information_1-Unnamed_556

Genes (7): CALM2, DPP4, FOSL1, GSDME, HMOX1, PJA2, PLPPR3
Column: 41598_2025_18867_MOESM1_ESM.xlsx-Supplementary_Information_1-Unnamed_557

Genes (6): CALM3, CDKN2A, G0S2, GSK3A, HSPB8, RCAN1
Column: 41598_2025_18867_MOESM1_ESM.xlsx-Supplementary_Information_1-Unnamed_558

Genes (7): ENTPD5, GSK3B, HTT, PEBP1, PPP1CC, PRLR, RRS1
Column: 41598_2025_18867_MOESM1_ESM.xlsx-Supplementary_Information_1-Unnamed_559

Genes (7): GSKIP, GSPT1, HUWE1, PPP3CB, PTCH1, SCG5, SOCS1
Column: 41598_2025_18867_MOESM1_ESM.xlsx-Supplementary_Information_1-Unnamed_560

Genes (7): CDO1, GSTP1, IKBKG, MAD1L1, PRKAB2, SLC7A5, UCP2
Column: 41598_2025_18867_MOESM1_ESM.xlsx-Supplementary_Information_1-Unnamed_561

Genes (7): ACTG1, HDAC1, IL10, MAPK8, PSMD10, RABGGTB, STK3
Column: 41598_2025_18867_MOESM1_ESM.xlsx-Supplementary_Information_1-Unnamed_562

Genes (7): AKR1B10, HELLS, IL10RA, MAPK9, RAP1GAP2, TEX14, TPR
Column: 41598_2025_18867_MOESM1_ESM.xlsx-Supplementary_Information_1-Unnamed_563

Genes (6): CCDC6, CHAC1, HERPUD1, IL4, ZNF395, ZWILCH
Column: 41598_2025_18867_MOESM1_ESM.xlsx-Supplementary_Information_1-Unnamed_564

Genes (7): CCNH, CTCF, HGF, IRGM, MAPK14, PRKCD, SEC22A
Column: 41598_2025_18867_MOESM1_ESM.xlsx-Supplementary_Information_1-Unnamed_565

Genes (6): CDKN2D, COL5A1, HIC1, HOPX, KAT5, SH3D19
Column: 41598_2025_18867_MOESM1_ESM.xlsx-Supplementary_Information_1-Unnamed_566

Genes (7): DUSP6, FGF8, FUCA1, HIF1A, KEAP1, PRKAA2, SLC25A46
Column: 41598_2025_18867_MOESM1_ESM.xlsx-Supplementary_Information_1-Unnamed_567

Genes (7): AKAP9, EMSY, HINT1, KLHL22, PKNOX1, PRKAA1, SLC30A5
Column: 41598_2025_18867_MOESM1_ESM.xlsx-Supplementary_Information_1-Unnamed_568

Genes (7): ATF1, ELAVL1, GAPDH, HIP1, KLHL3, PSMD7, SLC35B1
Column: 41598_2025_18867_MOESM1_ESM.xlsx-Supplementary_Information_1-Unnamed_569

Genes (7): ASCL1, BAP1, BMP1, GSS, HIP1R, LACRT, SLC35F5
Column: 41598_2025_18867_MOESM1_ESM.xlsx-Supplementary_Information_1-Unnamed_570

Genes (7): ABCC1, BTG1, DYNLL1, HIPK1, KRT71, LAMP1, SLC7A6OS
Column: 41598_2025_18867_MOESM1_ESM.xlsx-Supplementary_Information_1-Unnamed_571

Genes (6): ASNS, CITED2, HIPK2, LGALS8, NSMF, SNAPC3
Column: 41598_2025_18867_MOESM1_ESM.xlsx-Supplementary_Information_1-Unnamed_572

Genes (7): ACVR1B, CCNA2, CTDSPL, HMGB2, MAP3K7, PSMA4, SNX17
Column: 41598_2025_18867_MOESM1_ESM.xlsx-Supplementary_Information_1-Unnamed_573

Genes (7): CCNB2, ERCC5, HMOX1, MAPK15, RBP4, STAU2, TGFBR1
Column: 41598_2025_18867_MOESM1_ESM.xlsx-Supplementary_Information_1-Unnamed_574

Genes (7): CDC6, EPAS1, FYN, HNRNPK, MCL1, RCN1, SYNC
Column: 41598_2025_18867_MOESM1_ESM.xlsx-Supplementary_Information_1-Unnamed_575

Genes (7): CDCA3, GDNF, HILPDA, HRK, MFSD8, RHOA, TBC1D4
Column: 41598_2025_18867_MOESM1_ESM.xlsx-Supplementary_Information_1-Unnamed_576

Genes (6): CENPF, GOLGA5, HIF1A, HSPA1A, SERPINB5, UBTD2
Column: 41598_2025_18867_MOESM1_ESM.xlsx-Supplementary_Information_1-Unnamed_577

Genes (6): CKS2, HSPA1B, IFNG, IGFBP1, SLC12A2, UTP3
Column: 41598_2025_18867_MOESM1_ESM.xlsx-Supplementary_Information_1-Unnamed_578

Genes (6): ANO6, DLGAP5, HTRA2, IL13RA2, MTMR4, SLC12A9
Column: 41598_2025_18867_MOESM1_ESM.xlsx-Supplementary_Information_1-Unnamed_579

Genes (7): DTL, HTT, INSL3, LPIN1, NCOA4, SNRPD3, ZNF518A
Column: 41598_2025_18867_MOESM1_ESM.xlsx-Supplementary_Information_1-Unnamed_580

Genes (7): BAK1, FEN1, HMGB1, HYAL2, IRS1, NOD2, TFF1
Column: 41598_2025_18867_MOESM1_ESM.xlsx-Supplementary_Information_1-Unnamed_581

Genes (7): BAX, GINS4, HYOU1, MLF1, NPRL2, TNFAIP3, VTN
Column: 41598_2025_18867_MOESM1_ESM.xlsx-Supplementary_Information_1-Unnamed_582

Genes (7): CASP1, HELLS, ICAM1, MREG, NUPR1, TLR4, XDH
Column: 41598_2025_18867_MOESM1_ESM.xlsx-Supplementary_Information_1-Unnamed_583

Genes (7): ATF3, CASP3, HMGB2, IFI16, MAP3K7, NFIL3, OPTN
Column: 41598_2025_18867_MOESM1_ESM.xlsx-Supplementary_Information_1-Unnamed_584

Genes (7): AIMP1, ATM, CASP4, IFI27, KIF20A, ORMDL3, PLA2R1
Column: 41598_2025_18867_MOESM1_ESM.xlsx-Supplementary_Information_1-Unnamed_585

Genes (7): ANTXR1, CASP5, IFI27L1, KIF23, OSBPL7, PPP1R15A, YY1AP1
Column: 41598_2025_18867_MOESM1_ESM.xlsx-Supplementary_Information_1-Unnamed_586

Genes (7): ARC, CHMP2A, EGLN2, IFI27L2, KIF2C, PHB2, RAC2
Column: 41598_2025_18867_MOESM1_ESM.xlsx-Supplementary_Information_1-Unnamed_587

Genes (7): ATF3, CHMP2B, IFI6, MIOX, MYBL2, PIK3C2A, RGS4
Column: 41598_2025_18867_MOESM1_ESM.xlsx-Supplementary_Information_1-Unnamed_588

Genes (7): CD248, CHMP3, IFNB1, NDC80, PIK3CA, RXRB, TAFAZZIN
Column: 41598_2025_18867_MOESM1_ESM.xlsx-Supplementary_Information_1-Unnamed_589

Genes (7): CHMP4A, CRISP2, IGF1, MTDH, OIP5, PJVK, SMURF1
Column: 41598_2025_18867_MOESM1_ESM.xlsx-Supplementary_Information_1-Unnamed_590

Genes (7): CHMP4B, DFFB, IDH1, IKBKE, PLK3, PRC1, STK17B
Column: 41598_2025_18867_MOESM1_ESM.xlsx-Supplementary_Information_1-Unnamed_591

Genes (7): CHMP4C, IL12A, POLDIP2, RPA3, SIRT1, TCF7L1, VAV3
Column: 41598_2025_18867_MOESM1_ESM.xlsx-Supplementary_Information_1-Unnamed_592

Genes (7): ALPL, CHMP6, FBXW7, IL19, PRKACA, SHCBP1, TMSB10
Column: 41598_2025_18867_MOESM1_ESM.xlsx-Supplementary_Information_1-Unnamed_593

Genes (7): C6, CHMP7, IL2, PANX1, PRKD1, TMPO, TSG101
Column: 41598_2025_18867_MOESM1_ESM.xlsx-Supplementary_Information_1-Unnamed_594

Genes (7): AMD1, COL1A1, DNAJB6, ELANE, IL20RA, PYCARD, UPP1
Column: 41598_2025_18867_MOESM1_ESM.xlsx-Supplementary_Information_1-Unnamed_595

Genes (7): BACH1, CDK10, GSDMD, IL33, RAB39B, SLC20A2, VCAN
Column: 41598_2025_18867_MOESM1_ESM.xlsx-Supplementary_Information_1-Unnamed_596

Genes (7): CTNNA1, GSDME, IL4, LONP1, RAB8A, TIMP2, WRN
Column: 41598_2025_18867_MOESM1_ESM.xlsx-Supplementary_Information_1-Unnamed_597

Genes (7): CD82, DCP1A, ETV5, GZMB, IL6R, RETREG1, TICAM1
Column: 41598_2025_18867_MOESM1_ESM.xlsx-Supplementary_Information_1-Unnamed_598

Genes (7): FBXO31, GTF2IRD1, IL1A, IL1B, IL7, MRE11, RETREG3
Column: 41598_2025_18867_MOESM1_ESM.xlsx-Supplementary_Information_1-Unnamed_599

Genes (7): CFLAR, CHM, GOLGA2, IL1B, IL9, POR, RMC1
Column: 41598_2025_18867_MOESM1_ESM.xlsx-Supplementary_Information_1-Unnamed_600

Genes (7): CYB5R1, GSE1, ING2, IRF1, PSMD12, RNF41, SORBS1
Column: 41598_2025_18867_MOESM1_ESM.xlsx-Supplementary_Information_1-Unnamed_601

Genes (7): FADS1, HOXA10, ING5, PIK3R3, RAD51C, ROCK1, TP53
Column: 41598_2025_18867_MOESM1_ESM.xlsx-Supplementary_Information_1-Unnamed_602

Genes (7): AKIRIN2, INS, KANK2, PTEN, RUFY4, TP63, TRAF2
Column: 41598_2025_18867_MOESM1_ESM.xlsx-Supplementary_Information_1-Unnamed_603

Genes (7): ARF3, CASP6, ITGA6, KDM4A, NR1D1, SEC22B, VSIR
Column: 41598_2025_18867_MOESM1_ESM.xlsx-Supplementary_Information_1-Unnamed_604

Genes (7): CASP8, CCNE2, HSPA4L, ITGAM, KLF9, NR1D2, SESN1
Column: 41598_2025_18867_MOESM1_ESM.xlsx-Supplementary_Information_1-Unnamed_605

Genes (7): CASP9, CDK1, ITGAV, NASP, RESF1, SESN2, TBK1
Column: 41598_2025_18867_MOESM1_ESM.xlsx-Supplementary_Information_1-Unnamed_606

Genes (7): CENPU, GPX4, IL6, ITM2C, PHLDA1, SESN3, STK10
Column: 41598_2025_18867_MOESM1_ESM.xlsx-Supplementary_Information_1-Unnamed_607

Genes (7): CTCF, E2F1, GSDMB, ITPR1, SMCR8, SRSF7, USP7
Column: 41598_2025_18867_MOESM1_ESM.xlsx-Supplementary_Information_1-Unnamed_608

Genes (7): ATF4, FBXO5, GSDMC, HOXA1, ITPRIP, SMG1, SYF2
Column: 41598_2025_18867_MOESM1_ESM.xlsx-Supplementary_Information_1-Unnamed_609

Genes (7): AQP3, GMNN, IVNS1ABP, LANCL1, NLRC4, STAT3, TERF1
Column: 41598_2025_18867_MOESM1_ESM.xlsx-Supplementary_Information_1-Unnamed_610

Genes (7): AQP5, JAK2, KIF15, NLRP1, SPTLC2, STBD1, VANGL1
Column: 41598_2025_18867_MOESM1_ESM.xlsx-Supplementary_Information_1-Unnamed_611

Genes (7): AQP8, CDKN2D, JMY, MAPK13, MAPRE1, NLRP2, STING1
Column: 41598_2025_18867_MOESM1_ESM.xlsx-Supplementary_Information_1-Unnamed_612

Genes (6): KDM1A, NEDD1, NLRP6, PKNOX1, PTTG1, STUB1
Column: 41598_2025_18867_MOESM1_ESM.xlsx-Supplementary_Information_1-Unnamed_613

Genes (6): ADRB2, FGA, KITLG, NLRP7, PTHLH, SYNPO2
Column: 41598_2025_18867_MOESM1_ESM.xlsx-Supplementary_Information_1-Unnamed_614

Genes (7): BCL2A1, DYNLL1, LCK, NOD1, PEX10, RPRM, TEX264
Column: 41598_2025_18867_MOESM1_ESM.xlsx-Supplementary_Information_1-Unnamed_615

Genes (7): AGPAT3, ANAPC1, BHLHE40, CCNA2, LGALS12, PLCG1, TICAM1
Column: 41598_2025_18867_MOESM1_ESM.xlsx-Supplementary_Information_1-Unnamed_616

Genes (7): BRCC3, CDC6, EPGN, LGALS3, PEX12, PJVK, TMEM150A
Column: 41598_2025_18867_MOESM1_ESM.xlsx-Supplementary_Information_1-Unnamed_617

Genes (7): CCND2, CDCA3, CHP1, LRRK2, PLAGL1, PYCARD, TMEM150B
Column: 41598_2025_18867_MOESM1_ESM.xlsx-Supplementary_Information_1-Unnamed_618

Genes (7): DKK1, GINS4, GPAT4, LTBR, SCAF11, SFN, TMEM150C
Column: 41598_2025_18867_MOESM1_ESM.xlsx-Supplementary_Information_1-Unnamed_619

Genes (6): BRPF1, EP300, HELLS, MAEL, TMEM39A, UBA52
Column: 41598_2025_18867_MOESM1_ESM.xlsx-Supplementary_Information_1-Unnamed_620

Genes (7): ADAMTS1, ETS1, KIF20A, MAGEA3, OSBPL9, TMEM39B, TNF
Column: 41598_2025_18867_MOESM1_ESM.xlsx-Supplementary_Information_1-Unnamed_621

Genes (7): ADH4, AIM2, FANCA, INTS2, MAGED1, MYBL2, TP53
Column: 41598_2025_18867_MOESM1_ESM.xlsx-Supplementary_Information_1-Unnamed_622

Genes (7): AFAP1, GCLM, GSDMA, MAL, MMD, PAQR4, TREM2
Column: 41598_2025_18867_MOESM1_ESM.xlsx-Supplementary_Information_1-Unnamed_623

Genes (7): AIF1, CYP4F8, HBEGF, MAP2K5, NOD2, RPA3, TRIB3
Column: 41598_2025_18867_MOESM1_ESM.xlsx-Supplementary_Information_1-Unnamed_624

Genes (7): ALKBH1, HES1, MAP3K5, MLLT1, SLC38A1, TIRAP, TRIM14
Column: 41598_2025_18867_MOESM1_ESM.xlsx-Supplementary_Information_1-Unnamed_625

Genes (6): ANP32B, HYAL2, MAPK7, TRIM25, TRIM27, TTPA
Column: 41598_2025_18867_MOESM1_ESM.xlsx-Supplementary_Information_1-Unnamed_626

Genes (6): ADCY3, ARHGDIB, GRIA3, ITGB4, MAPK8, TRIM34
Column: 41598_2025_18867_MOESM1_ESM.xlsx-Supplementary_Information_1-Unnamed_627

Genes (6): AMD1, ARHGEF39, JAG2, MAPK8IP1, POM121L12, TRIM38
Column: 41598_2025_18867_MOESM1_ESM.xlsx-Supplementary_Information_1-Unnamed_628

Genes (6): APBA2, AURKC, KIN, LIG3, MAPK8IP2, TRIM5
Column: 41598_2025_18867_MOESM1_ESM.xlsx-Supplementary_Information_1-Unnamed_629

Genes (6): AEBP2, BANF1, CARD10, MAPK9, PDCD4, TRIM6
Column: 41598_2025_18867_MOESM1_ESM.xlsx-Supplementary_Information_1-Unnamed_630

Genes (6): AGPS, BCAT1, CD55, MARCHF7, PKD1, TRIM68
Column: 41598_2025_18867_MOESM1_ESM.xlsx-Supplementary_Information_1-Unnamed_631

Genes (6): BIRC7, CDCA3, CDK10, MAZ, POR, TRIML1
Column: 41598_2025_18867_MOESM1_ESM.xlsx-Supplementary_Information_1-Unnamed_632

Genes (6): BRINP3, CTNNA1, MDM2, PEX2, RAB27A, TRIML2
Column: 41598_2025_18867_MOESM1_ESM.xlsx-Supplementary_Information_1-Unnamed_633

Genes (6): BTC, DCP1A, MEIS3, PEX6, RFC3, UBA5
Column: 41598_2025_18867_MOESM1_ESM.xlsx-Supplementary_Information_1-Unnamed_634

Genes (6): BTG4, DLGAP4, MELK, RPA1, TIMM9, UFC1
Column: 41598_2025_18867_MOESM1_ESM.xlsx-Supplementary_Information_1-Unnamed_635

Genes (6): CACUL1, DCAF7, EBAG9, METTL21C, TARDBP, UFL1
Column: 41598_2025_18867_MOESM1_ESM.xlsx-Supplementary_Information_1-Unnamed_636

Genes (6): CCDC8, EHMT2, LCE2C, MFF, TNFRSF11B, UFM1
Column: 41598_2025_18867_MOESM1_ESM.xlsx-Supplementary_Information_1-Unnamed_637

Genes (6): CCNY, ETS2, FAR1, MIF, VPS13D, ZEB2
Column: 41598_2025_18867_MOESM1_ESM.xlsx-Supplementary_Information_1-Unnamed_638

Genes (5): CDCA5, FBXO31, LTB4R2, PHF21A, WASHC1
Column: 41598_2025_18867_MOESM1_ESM.xlsx-Supplementary_Information_1-Unnamed_639

Genes (5): CDK5RAP3, GOLGA2, MAP2K1, SMAD7, WDR24
Column: 41598_2025_18867_MOESM1_ESM.xlsx-Supplementary_Information_1-Unnamed_640

Genes (5): CENPO, GPAA1, LYRM1, NTSR1, WDR41
Column: 41598_2025_18867_MOESM1_ESM.xlsx-Supplementary_Information_1-Unnamed_641

Genes (5): AMN, CENPX, GSE1, PRKCA, WDR81
Column: 41598_2025_18867_MOESM1_ESM.xlsx-Supplementary_Information_1-Unnamed_642

Genes (5): CERS6, HNRNPA2B1, PEX3, RASGRP1, ZMPSTE24
Column: 41598_2025_18867_MOESM1_ESM.xlsx-Supplementary_Information_1-Unnamed_643

Genes (5): ACADSB, ADORA2B, CHAF1A, FSTL1, HOXA10
Column: 41598_2025_18867_MOESM1_ESM.xlsx-Supplementary_Information_1-Unnamed_644

Genes (5): CUL4B, FOXC1, KDM6B, MLH1, TSC1
Column: 41598_2025_18867_MOESM1_ESM.xlsx-Supplementary_Information_1-Unnamed_653

Genes (5): CXCL14, GREM1, KLF12, MLLT11, TGFB1
Column: 41598_2025_18867_MOESM1_ESM.xlsx-Supplementary_Information_1-Unnamed_654

Genes (5): DACT1, ITGA9, KLF9, MMP9, SNCA
Column: 41598_2025_18867_MOESM1_ESM.xlsx-Supplementary_Information_1-Unnamed_655

Genes (5): DONSON, LIMK1, MECP2, MNT, SIRT3
Column: 41598_2025_18867_MOESM1_ESM.xlsx-Supplementary_Information_1-Unnamed_656

Genes (5): CGAS, E2F3, LIPG, MEF2D, MOAP1
Column: 41598_2025_18867_MOESM1_ESM.xlsx-Supplementary_Information_1-Unnamed_657

Genes (5): E2F5, MPV17L, MSX1, NUP62, STING1
Column: 41598_2025_18867_MOESM1_ESM.xlsx-Supplementary_Information_1-Unnamed_658

Genes (5): ENOSF1, HDDC3, MSH2, NASP, PRRX2
Column: 41598_2025_18867_MOESM1_ESM.xlsx-Supplementary_Information_1-Unnamed_659

Genes (5): ESCO2, MDM2, MSX1, PDCD5, TEAD1
Column: 41598_2025_18867_MOESM1_ESM.xlsx-Supplementary_Information_1-Unnamed_661

Genes (5): EXO1, MDM4, MUC1, PDYN, TLR1
Column: 41598_2025_18867_MOESM1_ESM.xlsx-Supplementary_Information_1-Unnamed_662

Genes (5): DLD, NACC2, PHLDA1, SACK1D, WNT3
Column: 41598_2025_18867_MOESM1_ESM.xlsx-Supplementary_Information_1-Unnamed_664

Genes (5): C1QBP, FBXL7, NBN, POU2F1, WWTR1
Column: 41598_2025_18867_MOESM1_ESM.xlsx-Supplementary_Information_1-Unnamed_665

Genes (5): DIABLO, FBXW5, NCK1, PRKCA, PTBP3
Column: 41598_2025_18867_MOESM1_ESM.xlsx-Supplementary_Information_1-Unnamed_666

Genes (5): FHL1, LAPTM4B, LGMN, NCK2, RHBDF1
Column: 41598_2025_18867_MOESM1_ESM.xlsx-Supplementary_Information_1-Unnamed_667

Genes (5): BCL3, FLAD1, NDUFA13, RPS6KB2, SMPD1
Column: 41598_2025_18867_MOESM1_ESM.xlsx-Supplementary_Information_1-Unnamed_668

Genes (5): BTG2, FOXK2, MYCN, NDUFS3, SIX1
Column: 41598_2025_18867_MOESM1_ESM.xlsx-Supplementary_Information_1-Unnamed_669

Genes (5): FZD3, IFNA1, NF1, SLC26A2, SLPI
Column: 41598_2025_18867_MOESM1_ESM.xlsx-Supplementary_Information_1-Unnamed_670

Genes (5): ABCG1, FZD9, IFNA2, NFE2L2, SOX7
Column: 41598_2025_18867_MOESM1_ESM.xlsx-Supplementary_Information_1-Unnamed_671

Genes (5): ACSL4, FZR1, IFNA4, NGFR, SRSF7
Column: 41598_2025_18867_MOESM1_ESM.xlsx-Supplementary_Information_1-Unnamed_672

Genes (5): ACVR1, G3BP1, IFNA5, NKX3-1, SUB1
Column: 41598_2025_18867_MOESM1_ESM.xlsx-Supplementary_Information_1-Unnamed_673

Genes (5): AHNAK, GATA2, IFNA6, NLE1, SYF2
Column: 41598_2025_18867_MOESM1_ESM.xlsx-Supplementary_Information_1-Unnamed_674

Genes (5): AKT2, HMGB3, IFNA7, NME5, TAGLN
Column: 41598_2025_18867_MOESM1_ESM.xlsx-Supplementary_Information_1-Unnamed_675

Genes (5): ANKRD1, HORMAD1, IFNA8, NMT1, TCEA1
Column: 41598_2025_18867_MOESM1_ESM.xlsx-Supplementary_Information_1-Unnamed_676

Genes (5): ANXA3, HSPA13, IFNA10, NOC2L, TERF1
Column: 41598_2025_18867_MOESM1_ESM.xlsx-Supplementary_Information_1-Unnamed_677

Genes (5): ANXA6, IFNA13, IFNAR1, NOL3, TGIF2
Column: 41598_2025_18867_MOESM1_ESM.xlsx-Supplementary_Information_1-Unnamed_678

Genes (5): BMI1, IFNA14, ILF2, NONO, TM7SF2
Column: 41598_2025_18867_MOESM1_ESM.xlsx-Supplementary_Information_1-Unnamed_679

Genes (5): BTN3A2, IFNA16, INCENP, NOX1, TOB1
Column: 41598_2025_18867_MOESM1_ESM.xlsx-Supplementary_Information_1-Unnamed_680

Genes (5): C1D, IFNA17, INPP5K, NR4A2, TP53BP2
Column: 41598_2025_18867_MOESM1_ESM.xlsx-Supplementary_Information_1-Unnamed_681

Genes (5): CAPN1, IFNA21, IQGAP3, NRP1, TRIM16
Column: 41598_2025_18867_MOESM1_ESM.xlsx-Supplementary_Information_1-Unnamed_682

Genes (5): CENPK, KIF2A, NUPR1, SMG9, TTC33
Column: 41598_2025_18867_MOESM1_ESM.xlsx-Supplementary_Information_1-Unnamed_683

Genes (5): CHMP3, KLF11, OPA1, PPARG, VANGL1
Column: 41598_2025_18867_MOESM1_ESM.xlsx-Supplementary_Information_1-Unnamed_684

Genes (5): ADORA1, CPA4, KMT5A, P2RX7, SNX5
Column: 41598_2025_18867_MOESM1_ESM.xlsx-Supplementary_Information_1-Unnamed_686

Genes (5): CRABP1, HCRT, KNL1, P4HB, PAQR3
Column: 41598_2025_18867_MOESM1_ESM.xlsx-Supplementary_Information_1-Unnamed_687

Genes (5): CRMP1, KNTC1, MICU1, PAK2, RGS2
Column: 41598_2025_18867_MOESM1_ESM.xlsx-Supplementary_Information_1-Unnamed_688

Genes (5): CLDN11, CXADR, LARP7, PAK5, TOR2A
Column: 41598_2025_18867_MOESM1_ESM.xlsx-Supplementary_Information_1-Unnamed_689

Genes (5): DHX40, ITGB6, LMO4, MAP3K14, PARL
Column: 41598_2025_18867_MOESM1_ESM.xlsx-Supplementary_Information_1-Unnamed_691

Genes (5): DLL4, MIIP, PAWR, QSOX1, SOCS4
Column: 41598_2025_18867_MOESM1_ESM.xlsx-Supplementary_Information_1-Unnamed_693

Genes (5): COL4A1, DNM1L, MIB2, MITF, PDCD10
Column: 41598_2025_18867_MOESM1_ESM.xlsx-Supplementary_Information_1-Unnamed_694

Genes (5): CLTB, CLTRN, DVL1, MTSS1, PDCD5
Column: 41598_2025_18867_MOESM1_ESM.xlsx-Supplementary_Information_1-Unnamed_695

Genes (5): DYRK2, IKBKB, KLF2, NAB1, PDCD6
Column: 41598_2025_18867_MOESM1_ESM.xlsx-Supplementary_Information_1-Unnamed_696

Genes (5): ADAMTS5, ELOVL1, FOXO4, NUCKS1, PDK1
Column: 41598_2025_18867_MOESM1_ESM.xlsx-Supplementary_Information_1-Unnamed_699

Genes (5): ADH7, ELOVL5, NUP37, PDK2, YTHDC2
Column: 41598_2025_18867_MOESM1_ESM.xlsx-Supplementary_Information_1-Unnamed_700

Genes (5): AKAP12, DDR2, EPHA1, OGT, PDPK1
Column: 41598_2025_18867_MOESM1_ESM.xlsx-Supplementary_Information_1-Unnamed_701

Genes (5): AREG, EREG, PAK5, PDX1, SLC39A7
Column: 41598_2025_18867_MOESM1_ESM.xlsx-Supplementary_Information_1-Unnamed_702

Genes (5): ARHGDIB, FABP5, PAX6, PEA15, TRIM46
Column: 41598_2025_18867_MOESM1_ESM.xlsx-Supplementary_Information_1-Unnamed_703

Genes (5): ACSL1, ASS1, GGCX, PBX1, PELI3
Column: 41598_2025_18867_MOESM1_ESM.xlsx-Supplementary_Information_1-Unnamed_704

Genes (5): ATP4B, GHR, KDM5A, PCDH7, PERP
Column: 41598_2025_18867_MOESM1_ESM.xlsx-Supplementary_Information_1-Unnamed_705

Genes (5): AXIN1, GRAP2, PDXP, PF4, TRIM21
Column: 41598_2025_18867_MOESM1_ESM.xlsx-Supplementary_Information_1-Unnamed_706

Genes (5): CAPN2, DPEP1, H2AX, PHF8, PHIP
Column: 41598_2025_18867_MOESM1_ESM.xlsx-Supplementary_Information_1-Unnamed_707

Genes (5): CCN3, CYGB, HIC1, PHLDA3, PIBF1
Column: 41598_2025_18867_MOESM1_ESM.xlsx-Supplementary_Information_1-Unnamed_708

Genes (5): CCNJ, HOXD13, IDO1, PIAS4, PIM2
Column: 41598_2025_18867_MOESM1_ESM.xlsx-Supplementary_Information_1-Unnamed_709

Genes (5): CDH3, GSTZ1, IGF2BP3, PIH1D1, PIM3
Column: 41598_2025_18867_MOESM1_ESM.xlsx-Supplementary_Information_1-Unnamed_710

Genes (5): CLCN3, IKBKE, PLAGL2, PLK4, SLC7A11
Column: 41598_2025_18867_MOESM1_ESM.xlsx-Supplementary_Information_1-Unnamed_712

Genes (5): CNN2, IMMP2L, PGRMC1, PLAUR, PLS3
Column: 41598_2025_18867_MOESM1_ESM.xlsx-Supplementary_Information_1-Unnamed_713

Genes (5): CIRBP, CPT1A, INF2, PLEKHF1, PMEPA1
Column: 41598_2025_18867_MOESM1_ESM.xlsx-Supplementary_Information_1-Unnamed_714

Genes (5): CREBZF, IRAK1, PLSCR3, PPAT, USP11
Column: 41598_2025_18867_MOESM1_ESM.xlsx-Supplementary_Information_1-Unnamed_715

Genes (5): CXXC1, KCNH8, PMAIP1, PPP1R12A, YAP1
Column: 41598_2025_18867_MOESM1_ESM.xlsx-Supplementary_Information_1-Unnamed_716

Genes (5): DHRS11, LATS1, POLB, PPP2R5E, TRIM26
Column: 41598_2025_18867_MOESM1_ESM.xlsx-Supplementary_Information_1-Unnamed_718

Genes (5): EIF6, FADS2, LPIN1, PPIA, PSMB8
Column: 41598_2025_18867_MOESM1_ESM.xlsx-Supplementary_Information_1-Unnamed_722

Genes (5): ELK4, MAFK, PIEZO1, PPIF, PSMC3
Column: 41598_2025_18867_MOESM1_ESM.xlsx-Supplementary_Information_1-Unnamed_723

Genes (5): EXO1, LIFR, MAPK9, PPM1F, PSMD4
Column: 41598_2025_18867_MOESM1_ESM.xlsx-Supplementary_Information_1-Unnamed_724

Genes (5): FKTN, MAT2B, PPP1CA, PTGER3, PTPN6
Column: 41598_2025_18867_MOESM1_ESM.xlsx-Supplementary_Information_1-Unnamed_725

Genes (5): EGR1, GALNT6, MMAB, PPP1R15A, RAB23
Column: 41598_2025_18867_MOESM1_ESM.xlsx-Supplementary_Information_1-Unnamed_727

Genes (5): ADAM23, GAREM1, MMP14, PRDX2, RANGAP1
Column: 41598_2025_18867_MOESM1_ESM.xlsx-Supplementary_Information_1-Unnamed_728

Genes (5): CPEB1, GPRC5A, NCAPD2, PRKCD, RDX
Column: 41598_2025_18867_MOESM1_ESM.xlsx-Supplementary_Information_1-Unnamed_730

Genes (5): COX4I2, HINT1, NEDD4, PRKDC, RPS6
Column: 41598_2025_18867_MOESM1_ESM.xlsx-Supplementary_Information_1-Unnamed_731

Genes (5): HK2, NOL3, PRKN, SEM1, TIMP1
Column: 41598_2025_18867_MOESM1_ESM.xlsx-Supplementary_Information_1-Unnamed_732

Genes (5): HOXB7, KDM6B, NOTCH2, PRKRA, SGO1
Column: 41598_2025_18867_MOESM1_ESM.xlsx-Supplementary_Information_1-Unnamed_733

Genes (5): HSP90AB1, METTL14, NTF3, PRODH, SNX9
Column: 41598_2025_18867_MOESM1_ESM.xlsx-Supplementary_Information_1-Unnamed_734

Genes (5): HSPA13, MIB1, OC90, PSEN1, STK24
Column: 41598_2025_18867_MOESM1_ESM.xlsx-Supplementary_Information_1-Unnamed_735

Genes (5): ITGA2, KDM5C, P4HA1, PSMD10, SUGT1
Column: 41598_2025_18867_MOESM1_ESM.xlsx-Supplementary_Information_1-Unnamed_736

Genes (5): CCDC6, KDM3A, PARVA, PTGIS, TFAP2A
Column: 41598_2025_18867_MOESM1_ESM.xlsx-Supplementary_Information_1-Unnamed_738

Genes (5): CFL1, KIF2A, PAX5, PTH, TGFB3
Column: 41598_2025_18867_MOESM1_ESM.xlsx-Supplementary_Information_1-Unnamed_739

Genes (5): KLF6, KMT2D, PDPN, PTPN1, TIPE1
Column: 41598_2025_18867_MOESM1_ESM.xlsx-Supplementary_Information_1-Unnamed_741

Genes (5): KMT2B, PEX14, PTGS2, PTPN2, TRIM32
Column: 41598_2025_18867_MOESM1_ESM.xlsx-Supplementary_Information_1-Unnamed_742

Genes (5): FTH1, KMT2D, PHGDH, PTPRC, TROAP
Column: 41598_2025_18867_MOESM1_ESM.xlsx-Supplementary_Information_1-Unnamed_743

Genes (5): GPX4, LAMTOR3, PIWIL1, PTTG1IP, TUBGCP5
Column: 41598_2025_18867_MOESM1_ESM.xlsx-Supplementary_Information_1-Unnamed_744

Genes (5): HSPB1, LEF1, PLIN4, PYCARD, UBE2T
Column: 41598_2025_18867_MOESM1_ESM.xlsx-Supplementary_Information_1-Unnamed_745

Genes (5): LIF, NFE2L2, PLXNA1, QARS1, UNC5CL
Column: 41598_2025_18867_MOESM1_ESM.xlsx-Supplementary_Information_1-Unnamed_746

Genes (5): ACSL3, LTA, PRKAR1A, QRICH1, USP22
Column: 41598_2025_18867_MOESM1_ESM.xlsx-Supplementary_Information_1-Unnamed_747

Genes (5): ACSL5, LYN, PSAT1, RACK1, USP3
Column: 41598_2025_18867_MOESM1_ESM.xlsx-Supplementary_Information_1-Unnamed_748

Genes (5): ACSL6, MAP3K5, PSMD14, RAD9A, USP44
Column: 41598_2025_18867_MOESM1_ESM.xlsx-Supplementary_Information_1-Unnamed_749

Genes (5): AIFM2, MELTF, PTK7, RB1, USP47
Column: 41598_2025_18867_MOESM1_ESM.xlsx-Supplementary_Information_1-Unnamed_750

Genes (5): AKR1C1, MMP10, PTPN12, RB1CC1, VCL
Column: 41598_2025_18867_MOESM1_ESM.xlsx-Supplementary_Information_1-Unnamed_751

Genes (5): AKR1C2, MPC1, PTPN22, RBCK1, VTA1
Column: 41598_2025_18867_MOESM1_ESM.xlsx-Supplementary_Information_1-Unnamed_752

Genes (5): AKR1C3, NCF2, PTPRZ1, RET, WDR62
Column: 41598_2025_18867_MOESM1_ESM.xlsx-Supplementary_Information_1-Unnamed_753

Genes (5): CBS, NME2, RAB25, RFFL, WNT9A
Column: 41598_2025_18867_MOESM1_ESM.xlsx-Supplementary_Information_1-Unnamed_754

Genes (5): CHMP5, NTHL1, RAC1, RHOT1, YEATS4
Column: 41598_2025_18867_MOESM1_ESM.xlsx-Supplementary_Information_1-Unnamed_755

Genes (5): CHMP6, PAIP1, RAD51, RHOT2, ZMYM1
Column: 41598_2025_18867_MOESM1_ESM.xlsx-Supplementary_Information_1-Unnamed_756

Genes (5): CISD1, PCDH7, RASA4, RIPK3, ZNF217
Column: 41598_2025_18867_MOESM1_ESM.xlsx-Supplementary_Information_1-Unnamed_757

Genes (5): COQ2, PDLIM5, RBM3, RNF183, ZNFX1
Column: 41598_2025_18867_MOESM1_ESM.xlsx-Supplementary_Information_1-Unnamed_758

Genes (5): CTH, NEK7, PGAP3, REST, RNF186
Column: 41598_2025_18867_MOESM1_ESM.xlsx-Supplementary_Information_1-Unnamed_759

Genes (5): CDC25A, FDFT1, PON2, RNF34, RNF8
Column: 41598_2025_18867_MOESM1_ESM.xlsx-Supplementary_Information_1-Unnamed_760

Genes (5): FTL, LPP, PRSS23, RNF41, SARNP
Column: 41598_2025_18867_MOESM1_ESM.xlsx-Supplementary_Information_1-Unnamed_761

Genes (5): FTMT, MBD1, PTX3, RPL11, SEMA3A
Column: 41598_2025_18867_MOESM1_ESM.xlsx-Supplementary_Information_1-Unnamed_762

Genes (5): GCH1, NSUN2, RAB22A, RPL26, SERPINB2
Column: 41598_2025_18867_MOESM1_ESM.xlsx-Supplementary_Information_1-Unnamed_763

Genes (5): GCLC, RABEP1, RPS27L, SFRP1, TOP1
Column: 41598_2025_18867_MOESM1_ESM.xlsx-Supplementary_Information_1-Unnamed_764

Genes (5): CHAF1B, GCLM, RABGEF1, RPS3, SIN3B
Column: 41598_2025_18867_MOESM1_ESM.xlsx-Supplementary_Information_1-Unnamed_765

Genes (5): CNOT7, GSS, RELN, RPS7, SLC22A23
Column: 41598_2025_18867_MOESM1_ESM.xlsx-Supplementary_Information_1-Unnamed_766

Genes (5): CNOT8, HMGCR, RHOB, RRM2B, SLC25A16
Column: 41598_2025_18867_MOESM1_ESM.xlsx-Supplementary_Information_1-Unnamed_767

Genes (5): CDC42EP4, MAP1LC3B, RPL10, RRN3, SLC4A7
Column: 41598_2025_18867_MOESM1_ESM.xlsx-Supplementary_Information_1-Unnamed_768

Genes (5): CDC45, MAP1LC3C, RRP8, SGCB, SLN
Column: 41598_2025_18867_MOESM1_ESM.xlsx-Supplementary_Information_1-Unnamed_769

Genes (5): CDT1, PCBP1, RTKN2, SLC16A7, SMAD7
Column: 41598_2025_18867_MOESM1_ESM.xlsx-Supplementary_Information_1-Unnamed_770

Genes (5): CEP135, PCBP2, RTL10, SLC6A6, SMURF2
Column: 41598_2025_18867_MOESM1_ESM.xlsx-Supplementary_Information_1-Unnamed_771

Genes (5): PRNP, S100A8, SOCS6, SPOP, TOP2B
Column: 41598_2025_18867_MOESM1_ESM.xlsx-Supplementary_Information_1-Unnamed_772

Genes (5): CCNA1, S100A9, SAT2, SPPL2A, SQSTM1
Column: 41598_2025_18867_MOESM1_ESM.xlsx-Supplementary_Information_1-Unnamed_773

Genes (5): FXR1, SCG2, SLC39A8, SSBP1, STAT6
Column: 41598_2025_18867_MOESM1_ESM.xlsx-Supplementary_Information_1-Unnamed_774

Genes (5): NIPBL, SCN2A, SLC3A2, ST3GAL6, STC2
Column: 41598_2025_18867_MOESM1_ESM.xlsx-Supplementary_Information_1-Unnamed_775

Genes (5): RAD17, SCRT2, ST6GAL1, STEAP3, STK24
Column: 41598_2025_18867_MOESM1_ESM.xlsx-Supplementary_Information_1-Unnamed_776

Genes (5): PWP1, SELENOK, STX1A, TBK1, TXNRD1
Column: 41598_2025_18867_MOESM1_ESM.xlsx-Supplementary_Information_1-Unnamed_777

Genes (5): E2F7, SELENOS, TBL1X, TEX9, VDAC3
Column: 41598_2025_18867_MOESM1_ESM.xlsx-Supplementary_Information_1-Unnamed_778

Genes (5): ACACA, RBL2, SENP1, TCF7L2, TFCP2L1
Column: 41598_2025_18867_MOESM1_ESM.xlsx-Supplementary_Information_1-Unnamed_779

Genes (5): ABCC5, CARS1, SEPTIN4, TFPI2, TGM2
Column: 41598_2025_18867_MOESM1_ESM.xlsx-Supplementary_Information_1-Unnamed_780

Genes (5): AJUBA, CRYAB, SERINC3, TGFBR3, TRIM14
Column: 41598_2025_18867_MOESM1_ESM.xlsx-Supplementary_Information_1-Unnamed_781

Genes (5): BMP7, FANCD2, SERPINE1, THBS2, TRIM23
Column: 41598_2025_18867_MOESM1_ESM.xlsx-Supplementary_Information_1-Unnamed_782

Genes (5): CUL3, HSBP1, SFN, THY1, TRIM36
Column: 41598_2025_18867_MOESM1_ESM.xlsx-Supplementary_Information_1-Unnamed_783

Genes (5): DCTN3, MT1G, SFPQ, TINAGL1, TSPAN1
Column: 41598_2025_18867_MOESM1_ESM.xlsx-Supplementary_Information_1-Unnamed_784

Genes (5): DDB1, NFS1, SFRP1, TIPIN, UBR2
Column: 41598_2025_18867_MOESM1_ESM.xlsx-Supplementary_Information_1-Unnamed_785

Genes (5): DYNC1H1, OTUB1, SGK3, TMEM88, VCL
Column: 41598_2025_18867_MOESM1_ESM.xlsx-Supplementary_Information_1-Unnamed_787

Genes (5): DYRK1A, PROM2, SGMS1, TNFRSF10B, XPA
Column: 41598_2025_18867_MOESM1_ESM.xlsx-Supplementary_Information_1-Unnamed_788

Genes (5): ID2, SGPL1, SQLE, TNFSF12, YBX3
Column: 41598_2025_18867_MOESM1_ESM.xlsx-Supplementary_Information_1-Unnamed_789

Paper: PMC12475116 (part 4 of 4)
